Paper: PMC5845860
Source: Rummagene, which extracts columns of genes from supplementary tables. Genes are given as human symbols even where the study used another organism, and not in the table's order.

Column: 41398_2017_82_MOESM2_ESM.xlsx-8-Unnamed_1
Caption: for the three different tests using a conservative threshold of P = 2.5 × **1**  Supplementary Tables
Genes (1519): BRI3, ST6GAL1, CSRNP1, ASCC3, NLRP2, HMGN1, IMPDH2, COLEC11, LPIN3, PPP6C, ALG6, ZNF460, MADCAM1, LHFPL2, ELP4, SHOX2, EML4, AP3B1, MYL6B, RUNDC3A, EHD2, PLAC8, ISG20L2, SERGEF, CMPK2, XPO1, BICDL1, POU6F1, UBA7, GLTPD2, CST7, SERPINF2, EPDR1, DIRAS1, HSD11B1L, H3-3B, PCDHB13, MAPK8IP1, SLC26A1, SAR1A, ZNF689, CCDC149, ZBTB48, ID1, ANKRD22, FCGRT, FBXO27, SEMA6C, TAP2, ASCC2, CENPU, ERP44, SV2A, FCGR3B, NPEPL1, NACA, ITGB7, TMEM245, RPL11, GSTT2B, NCBP1, CTSL, FRS3, CDC16, FSD1, YDJC, FCGR2B, VPS37D, MIB2, SENP3, IRF1, TMEM138, ZC3H12A, INSIG2, ACACA, MCAT, CD300C, TSPO2, CDHR1, PARP14, CDON, QTRT2, LHFPL4, C2orf69, ZNF518A, CCL20, TMIGD2, EHD4, TMEM50A, MMP19, HMOX2, CCM2, SLAMF6, XRCC5, TLX2, DERL2, CHCHD7, TTC9B, SLC66A1, TRIB1, CEP170B, GDF10, EIF3H, GSK3A, RAC2, ARHGEF25, FOLR2, PALMD, CD72, DOK4, AFG2B, HCN2, KCNJ9, HDAC4, CFI, YPEL3, LIMS2, PLA2G7, ANKRD13B, SLFN5, SSR1, HMGB2, SLC35F5, ABHD14A, CAVIN3, CELSR3, CTNND2, TTLL12, GYS1, PIGX, ME2, TRIP11, MPG, CPSF7, TRIM46, CD79B, RUNX1, OAS2, DCTN4, KLRF1, ASGR1, CIMIP6, VMP1, RASL11A, SHE, SNAI1, BAIAP2L1, GP9, ZNF197, CCDC157, C2CD3, ICMT, RRAGD, WDR5, ZNF491, APOM, POLR2A, IFI6, VPS9D1, RPL23A, PSMF1, RAB32, ARHGAP25, CHD3, TRIM38, EEF1AKMT3, RHOA, VIPAS39, PACRG, DNAJC1, SPESP1, CD180, FBP1, NRM, SPIN1, HNRNPH1, RPL13A, PRPH, SLC46A3, ZNF502, WNT8A, EDAR, SLC16A13, KLHL29, GPR88, C16orf46, TENM4, NSUN2, FSTL3, ZNF844, IGSF6, SFXN2, MARCHF9, TCF20, ACYP1, TUSC2, LRRC4B, RAC3, ENDOG, CLEC3B, SPATS2L, KRTAP5-7, SERPINB9, CCDC71, PLAG1, GSE1, KPNB1, TP53, APOL3, CTNNBL1, TAF6L, FNDC10, RHBDF2, DISP1, RAP1B, ZFYVE9, TMED6, CSNK1G2, CREG1, KISS1R, DNAJC9, HBD, PLEK, CCRL2, MDK, CGAS, KDELR1, H3-5, CXCL1, RHBDL3, POT1, SLC35E2B, SLC35F6, ACP5, RAI1, C1QA, CHEK2, ATP9A, IL10RA, FAM20A, NCOR2, CFLAR, SIGLEC16, SNRPD3, TPR, PA2G4, INO80B, TNFAIP3, ADAP1, EME2, ANKRD31, ADAMTSL4, RIPK2, LTB4R, COPRS, PSMB8, FAM111A, UBAP1L, SFMBT1, ZNF766, OAS3, FCER1G, PDPK1, LRAT, DDX60, MAP1A, BCL2L11, FAM120A, DELE1, CSTB, BCL2L2-PABPN1, DHX30, PLCD1, LAMA4, STUB1, BTBD2, SYF2, MYPOP, B2M, EFNA4, SQOR, SP100, CYP4A22, CD40, TPP2, ZDHHC8, BTBD6, MAGEF1, OASL, TAP1, MCM6, AQR, BROX, MGAT2, TMEM240, RPS18, UBD, ANKRD39, CD86, RASGRP2, CYP4F12, RRAS, MYL9, OMG, FASTKD2, XPNPEP3, TSPYL5, RSAD2, CBLN4, CPT1C, SPI1, TRAF3, EMCN, CHI3L2, ADGRG6, MYLK4, HPS5, UBE2L6, DTX3L, SERPINE1, PARD6A, NUP35, CEP19, ZNF311, RPS13, ODC1, IFT52, EIF4A3, CD68, ZNF219, SOX18, MX2, RAB6B, RGPD1, CCDC158, BTN3A1, ZNF414, EMP3, CTHRC1, EMC9, ST13, RREB1, MC3R, ITIH1, LPAR5, ING3, CTSW, TMEM106A, GBP5, S100A7, SNAP47, FEM1A, FRAT2, DPYSL4, TESK1, PPP1R13L, ADAM9, APH1A, CCDC136, CPSF4, ETV7, RWDD2B, PHYKPL, VAMP8, POMGNT2, RASGEF1A, FKBP1B, GSTT2, ANKRD13D, RPS7, TRIM39, PLA1A, PATL2, AXL, NCR1, SCIN, TMEM176A, MARK4, FOXK2, TNFAIP8, PPDPF, SERBP1, GRIN3A, CCDC177, MBD3, GPLD1, SRRT, HS6ST3, CELA1, PODXL, C3AR1, DHRS3, ZNF160, SGO2, SDSL, GSTT1, PPP1R15A, MRPL34, LCP2, CDKAL1, CNOT9, SLC1A1, RNASEH2A, IFITM1, MPIG6B, TRIM26, TOR4A, EIF3D, NAA15, NUP37, CARD16, CMTM7, MTA3, CEACAM8, MARCHF2, ZNF727, ANXA5, C16orf54, CLIC3, ASAH1, FCRL2, CSF1, NUP107, WASHC4, MAP4K2, HBE1, USP18, FZD9, SLFN11, PTPN6, GRN, MRC1, SAMD9L, RAB24, FLVCR1, RSPRY1, CAPZA1, REEP2, CD2, MOB1A, BST2, ZNF117, MIPOL1, NOS2, APOBEC3F, TMEM52B, SLC15A3, IPO11, LDHAL6A, DEFA3, PPP1R1A, COPZ1, TMEM154, ISYNA1, CNOT10, DCUN1D2, HPX, PSMB10, WDHD1, SLC7A7, FAH, SETD1A, HENMT1, CMTM4, S100A11, EPRS1, DISP2, SLC5A6, ZP3, LTA, AHRR, TREM2, SLC19A3, DNAJC15, COPB1, TRUB2, PLRG1, CTR9, LGMN, XRCC3, MCCC2, ERICH6, GBP4, ACADL, ZC3H7B, MARF1, MED17, CHCHD4, ABI3, RHOH, ACOT8, PTPN1, CES1, NKG7, CCDC166, CYP11A1, SLFN12L, ZNFX1, SMIM24, SDHAF4, SUMO3, STARD10, ZFYVE21, GZMB, PVALEF, FHIP1B, ENTPD1, INTS14, CCDC85C, PARP15, MTFR1L, SLC71A2, ADA2, LILRA3, TOR3A, IFI35, PGM5, SCAMP2, SLC25A42, MCL1, FAM171A2, KCNK12, MS4A14, TMX2, LPXN, MYO5A, MARK1, KIF1A, BEAN1, MAPK1IP1L, IL4I1, SRBD1, ROBO3, SF3A1, NOP58, DNASE2, SKIL, ZNF625, FCMR, FXR2, BRSK2, ZNHIT3, HLA-DPA1, LAPTM5, ZNF563, MS4A7, XAF1, PIWIL2, PCGF2, OAS1, PRAMEF2, GBP1, PFN1, NPC2, BCL2A1, INPP5E, HSH2D, DVL1, SPTB, ZNF853, NOMO2, ZNF320, LILRB4, DNAJC10, FCRL3, FLT3LG, RNFT1, HRNR, SP140L, MSLN, INSYN1, PARP12, TENT5C, GBP2, EBI3, IGF2BP3, ZNF83, TTC27, NES, PANK1, IQCE, GART, H2BC15, NAA50, HNRNPD, KLHL6, NPL, DECR1, MDFIC, MAP3K10, SRSF7, SMAD6, ZNF775, TAFA5, JMJD8, KPTN, CCDC200, HPD, RAMP2, MTLN, RELL2, POLD4, LIMD1, MFNG, FAM114A2, DUSP5, B4GALNT4, C1QC, GFOD2, RAB5IF, DRAM1, ACRBP, TMCO5A, CAMSAP1, POLR1F, MRPL13, BCL2L12, NRROS, PSMB9, MYCT1, PLBD1, PLGRKT, IL32, JCHAIN, ZNF808, TNFSF10, SLC25A24, BCL2L14, BZW1, ADAP2, APC2, SLFN13, NOX5, RITA1, PABPC1, EIF3F, TSKU, CTSD, SMIM17, PARP9, KLF11, RAB3IL1, TCIM, VIRMA, LAP3, ARPC3, LARS1, STAT1, ARL11, MGST2, DHRS7, RPL3, NABP2, ZNF512B, STK3, ZNF442, STX11, PEX26, PRKAR1B, KIAA0930, EPHA10, DOK2, NOMO3, P2RX4, IGLON5, WSB2, KLRC3, B4GALT1, HMGN2, CTIF, GNL2, PDCD6IP, FBXL15, ARRDC3, FAP, CWF19L2, PITPNM1, SPHK2, ZNF701, RPL5, SOAT1, ZNF444, DHRS9, U2SURP, RPA1, RPN2, ICOS, FCGR3A, WDR97, OXER1, SULT1C2, INTU, RGPD2, AGAP5, RCVRN, NUP214, TAGAP, SPATC1L, IFIH1, PSTPIP1, ACAT1, RNPEP, GZMA, RPL7A, RNF17, BTN3A3, CCNE1, NBPF6, C6orf136, PAFAH2, TGFBR1, MS4A3, TRIM69, GPSM1, FERMT3, CXCL2, SERTAD2, MLST8, SUCO, ZNF74, CD274, CAPG, TRIM58, MLLT1, AGAP1, EIF4E1B, SNRPE, USPL1, IGFBPL1, SP110, OR3A2, RPIA, HPGDS, SMARCC2, FOXJ2, RNF213, IFI27, SLFN14, CTSZ, SLC5A4, MEA1, MAPK9, KIFC2, CLCN6, FAM111B, EGR1, MOB1B, GSTO2, EEF1A1, TRIM10, SHC2, CD74, IFIT2, ATF6, LRFN1, PPP1R26, PCDH12, APOL1, FN3KRP, BTN3A2, PTAFR, PRDM11, YIF1A, IRS1, LGALS9, NANOS3, SCRT1, NRXN2, ZNF433, AIM2, USP6, TNFAIP2, CAND2, AFF3, LBP, ZMYND15, MYL3, DIPK1B, MAP6, APOBEC3C, TNC, NEIL1, GYPC, IER2, CXCL12, TRIM31, GRK6, TRA2B, PRXL2B, SMIM11, SP140, RGS22, BIVM, CPLANE2, MX1, SMIM45, PRR13, ABCA3, TMX1, FBXO44, ZSWIM9, SF3A2, C1orf54, EPC1, IGFBP7, PGBDF, SLC29A2, HESX1, PAFAH1B3, SFPQ, PIK3R5, AMPD2, GPSM3, COX4I2, MEMO1, PIN1, TCAF1, GSTK1, NFKB2, PRSS36, PTBP1, SLAMF7, AK2, PPBP, RSL1D1, PPP1R12C, RPL7, ANKRD30BL, NBN, BLZF1, PF4, BCL10, TRIP4, CCNDBP1, ICAM1, TES, ZNF267, PRELID2, TECPR1, TMEM114, TUBG2, ARL10, CIB1, DEXI, ZNF431, SEMA4G, FAM50B, GPCPD1, AGBL5, LASP1NB, SIGLEC11, STAT2, ABCB4, MAP2K4, NECAP2, OLFML2A, PAX8, PTPRCAP, TNK2, KLHDC7A, APOBEC3D, SCYL3, GSTM5, KCNJ11, CCL4, CLEC2D, RAD1, DLST, PTGS2, DAB2, TYROBP, BHLHE40, SBF1, CAP1, ZBP1, SH3TC1, RASL10B, STK36, SOCS7, SCLT1, MCM3, MFSD1, DDX43, SMARCA5, PSMA3, PMM2, KLHDC2, TBC1D23, LRRD1, CCDC74B, CNN2, WARS2, P4HTM, PRKCZ, SIGLEC8, RBM27, TCTN3, GNG5, GPR148, CRNKL1, PLPPR3, STK25, AKTIP, PICK1, SNAPC1, CASP1, TGDS, QSER1, ANKHD1, NME6, TJP3, MAZ, DDX18, IRF5, RFPL4A, RPS15A, RABL6, PCNX4, ETV3, CENPV, SAP30L, CALHM3, LAX1, FASN, LKAAEAR1, MBLAC1, SLC30A6, CCL5, CDK5, TMEM109, CA1, NUDT14, CCN1, UTRN, UTP6, MYBL2, ARHGAP15, GABPB2, NCK2, TMCC2, DEFA1B, CNGA1, CCL3, ZBTB7A, TMEM119, CYP7B1, PSMG2, NAGK, METTL25, FKBP7, ZC3HAV1, CAV1, ADHFE1, HAGH, ABHD14B, GJA3, ITGAL, KATNA1, SPTA1, CD80, SLC36A4, MGP, ALLC, ABCA7, ADCY5, MEIOC, TEX47, PRKD2, GSAP, ZNF257, BLTP2, INSYN2B, BHLHA15, FBXL18, PRRC1, SAMD5, EPB41L1, CDKN2D, SRXN1, MMUT, HERC5, RCSD1, LIN7B, PRDM15, TCHH, HCST, LRRC8C, WRNIP1, MAPK8IP2, TDRD10, STING1, JPH3, GHRL, EPSTI1, SAMD9, PTCRA, PLEKHO2, IFNAR2, IL12RB1, SCAF11, PCDHGA7, MAGEL2, VCAM1, DUSP26, MEP1A, LRFN4, MGAT4B, CD300LG, AHSP, SLC29A3, VSIG10, MMP24, SAMSN1, B3GALT6, CTBP1, NMI, ADRB2, BIRC3, ANTKMT, MALL, MGAT3, RERGL, KCTD11, KLF6, FCRL5, ANP32E, DDX60L, PIBF1, STAP1, ANKRD2, CLVS1, IDO1, DHRS1, DNPEP, TFG, TLE5, TMEM179, GPR6, EIF3E, CCNT1, PRF1, NOC3L, CCDC141, UFSP2, TRAPPC11, SLC4A1, SNRPN, AJM1, PLEKHA4, CTSS, ADGRA1, PRPF38A, ENTREP3, SERPING1, PADI6, NPHP4, PARP10, LONRF2, PISD, NIFK, SNAPC5, ARHGEF4, GC, EXPH5, CCNL1, CLEC4G, NPM2, ABCB6, OXSR1, FPGT, CASS4, CACNG7, HAVCR2, TMCO4, RDH5, HEXIM2, NVL, RPP30, CXCL3, TTC23, SLK, MON1A, TBX21, TMEM51, FGL2, EVI5L, TCN2, SRSF3, C19orf12, CDR2, C11orf65, DHX58, YME1L1, FKBP8, SPRTN, NUGGC, PIERCE1, IAH1, CXCL8, ANKS3, CCDC92, CAV2, DESI2, GNS, HRC, EIF2S3B, C1R, PRRG4, SF3A3, CPXM1, CBARP, HEXB, NMRK1, ZMYM1, FKBP15, LGALS12, MMP9, ABHD8, RPS20, SLC66A3, NOL8, ESD, SGSM3, FRA10AC1, CLEC9A, CD200, PNMA2, KLHL22, CNFN, PLCH2, PCNA, FAM228A, DTX3, OCLN, VWA5B2, TSN, LYL1, TBX1, VPS26B, ZNF696, ZNF316, PTCD3, RBM22, ATG4D, TRAF5, HS6ST1, PRRC2C, C1orf216, ACOD1, TDRD6, CASP5, ZMYND19, FDXR, ZNF653, PCSK5, RTP4, EIF3M, RETN, BRICD5, HAT1, HAUS1, SUCLG2, SPDYE6, SLC25A47, ABLIM2, MOV10L1, ISL2, SPATA33, PTP4A1, KXD1, TXNIP, SMU1, STAM2, PRPF3, TPGS1, ALB, TRIM21, SETDB2, CYP39A1, CIAO3, PRTG, GPR132, NSD2, RPUSD1, DGKQ, PSME2, ZPBP, THADA, MAGI1, ZNF140, MANEA, CENPE, ITK, EFNA3, DDX11, DEFA4, PIWIL4, FER, LYN, WARS1, SETX, SSR3, APBA1, TMEM121, SIGLEC1, MYO1C, PELI3, HLA-DRB5, CALCOCO2, TRAT1, RAPGEF1, SSR2, ADAM15, LPAR6, PSME1, OLFML3, GNAZ, HLA-E, MYD88, PPP2R1B, SULT1B1, KCNH2, CR1L, HERC2, BTN2A2, MLF2, SLC33A2, AHDC1, GPX7, GREB1, FBXL19, ZNF44, XTBD1, ADGRL1, APOB, WFDC3, TBC1D13, PIP4K2B, CEBPZ, NAGA, EGR2, CTSG, ERCC6L2, SEC11A, AGER, A2M, ENG, UNC93B1, HCLS1, PDGFB, CNPPD1, METAP2, TAF1D, ANKRD10, E2F2, ZNF821, TEDC2, CCDC107, EDDM3A, HNRNPA3, SUV39H2, HADHA, CXCL10, MR1, SF1, MRPL39, LYNX1, PLGLB2, ING5, FAXC, PSD4, EIF4B, TTBK1, HLA-B, CASKIN1, TMEM179B, CASP10, C1QB, MRPS26, KIN, CYB5D2, FAM174A, STAB1, WDR83, ANP32A, RBM8A, IRGM, IFI44L, CCL4L1, TXNDC12, KIR2DL4, PGGT1B, USP7, SCYL1, COQ5, NUP155, IFIT3, EBF1, SNX2, MATN3, NR4A1, PRR7, UACA, AGAP3, NPM1, FGFBP3, GTPBP1, NUDT12, IFNAR1, CCDC74A, NUP43, ISG15, TLR3, BRSK1, KSR2, KARS1, CTH, NYAP1, CNGB1, APOBEC3G, LAG3, DEFA1, IK, NLRC3, KIF3C, CA5A, ZNF428, NUDT3, TUG1, C1S, CD44, ARHGDIB, ZFP41, TTC9, NKX3-2, SBK1, MTMR14, MESP1, TLR2, ENPP7, GATA6, PMEL, PHF11, GNA11, PCDHGA2, PDXP, SLC23A3, PSTPIP2, PCYT2, FCAR, PANK4, HNRNPU, EXOC1, GPR171, MED1, FCGR1A, TSPEAR, BEST3, TMPRSS15, IFI44, ZBED5, PRKCH, ITGB4, HBEGF, ZNF347, ZNF76, ARHGAP35, DNTTIP2, ROPN1B, CCL7, PLAAT4, GNAI3, NEMP1, ZNF771, APOL6, CHKA, PI4K2B, HNRNPA1, ULK1, TUSC1, KHDRBS1, KRTAP5-2, TPPP, TMEM176B, OBSL1, PUSL1, FLVCR2, KLHDC7B, PHB2, AHR, C17orf100, ATF3, UMPS, TMEM170B, GIMAP4, E4F1, GMPR2, C1QTNF12, NOG, CD58, NABP1, HLA-F, ACSF3, SLC39A9, FCRL6, CLDN23, PDCD1, DOCK3, CALU, CD4, HEMK1, CALHM6, ZNF627, AGAP4, HDGFL3, PM20D1, ORAI2, GPX8, SREBF2, RETSAT, FBXO2, CMTM1, IL15, RIMBP3B, MTPAP, SGCZ, MMP24OS, CWF19L1, N4BP2L2, ZNF232, AP4B1, NOMO1, MEGF8, DYRK3, ANKRD63, NCBP2AS2, FOSB, P2RY11, HLA-A, SLC8B1, RIGI, PUS10, SIX1, PABPC4L, BATF2, FRRS1L, DRICH1, GDI2, PANX2, KCNA5, NUP54, ZNF619, FBLL1, CDKN2A, ASF1B, CEACAM6, FBN3, CAMK2N2, CCL4L2, DBNDD1, HTR1B, COX15, PRX, CD69, GLRB, ZNF541, TAPBPL, GSTM1, ITGA6, GPR137, PTPN20, WDFY4, NMD3, UNC13D, MEP1B, FLG, TMC2, PLVAP, GCSAML, OLR1, IGLL5, CDK10, CHKB, PGP, DACT3, SLC22A17, ZNF789, BAD, TTC3, CNTNAP1, CYP21A2, TXNL4A, TMEM88, ASPDH, HAAO, AQP6, LARP7, ARFIP1, RLN2, CEACAM1, MZF1, CDK5R1, NLRC5, ATXN7L3, GPR84, RNF135, RAB42, DMWD, MSL1, IL18BP, KIF21B, INHBA, PUM3, DDB2, KYNU, CENPP, CETP, NRIP2, PRDM10
